Paper: PMC9929255 (part 4 of 6)
Source: Rummagene, which extracts columns of genes from supplementary tables. Genes are given as human symbols even where the study used another organism, and not in the table's order.

Column: ADVS-10-2203053-s006.xlsx-Table_S3-Unnamed_21
Caption: RNA sequencing dataset of the discovery cohort, including 47 AMI‐mac and 20 Ctrl‐mac (Table **S4**)  Supporting Information  Click here for additional data file
Genes (1139): SEC23A, SHOC2, IFI27L1, UTP20, RMND5A, DMTF1, MATR3, LY96, DCLRE1C, SELENOI, SETD1B, NUDT18, USP32, TECPR2, ZNF778, SYF2, PRDM11, ATRX, USP40, COG3, MTMR9, ZBTB38, TAB3, MYCBP2, MTLN, TGFBRAP1, RAB43, CLIC1, CEP295, TZMP1, EIF3A, BLTP2, SMC6, PPP6R3, ESD, KGD4, UBN2, MVB12A, SH3BGRL, APC, MIER1, ARID1A, DNAJC27, NSUN3, FRS2, RANBP6, PSPH, ZBTB41, CLEC11A, ITPR2, ZNF518A, TOGARAM1, VPS13B, SETD5, ZNF81, TMEM160, EFCAB13, TMEM14A, RABEP1, MRPL55, NOTCH2, TFEC, COMMD3, ANKRD40, NPAT, TNS3, SNAPC4, DOCK7, GPAA1, ATR, SUCO, SSC4D, SHLD1, COMMD10, ZNF24, CRIPT, TUG1, JMJD1C, MFNG, PYCARD, GABPB2, POGK, LRBA, TMF1, RAB3GAP2, BIRC6, IPMK, FNDC3A, CPED1, COMMD8, ANKRD17, KCMF1, CFAP298, STAG2, CDYL2, FGD6, PPIP5K2, PPTC7, SIGLEC15, MGA, EEA1, MAT2B, CCDC186, ZNF91, TTLL3, VPS13A, ALMS1, TUBD1, RESF1, RBFA, RNF5, GLRX5, TUT4, SBNO1, STAG1, TAOK1, ATF6, ATP11B, NKTR, CAMKMT, ZNF614, BDP1, MIGA1, POM121C, WASHC4, HERC1, RBBP5, ATP6AP2, NCOA3, CDC42BPB, NUP153, WDR36, MED22, REXO2, ZNF462, AKAP11, TRPM7, NCR3LG1, DST, ELF1, STX17, WDFY3, AGO2, FAN1, RELL1, MAP4, ST18, TSC22D2, B3GALNT2, BAZ1B, VTI1A, UBXN7, RBBP6, RECQL, EDEM3, GOLGA4, CDC42BPA, ARLN, USP8, RNF169, MTFMT, SPAG9, ZNF770, UROS, MRPL23, NBEA, USP34, PSMG2, ZNF813, FAM89A, DHRS4L2, GCC2, HDAC10, HEXIM2, LARP7, KDM5A, ERCC6L2, SF3A1, SF3B6, AVL9, USP24, ULK2, DMXL1, PPP1R35, RAD23B, MOB1B, UVSSA, LY6G5C, TET2, DTWD1, FLYWCH2, RC3H1, MINDY2, STX18, ANKLE2, SPATC1L, TBCC, SELENOH, BCL9L, TIMMDC1, WNK1, NTAQ1, SUMF1, MDC1, YOD1, UBOX5, NCOA6, MAP2K1, PRDM15, LENG1, RBM15, ATXN7L1, QDPR, TBCB, DICER1, CCNQ, FMN1, DMXL2, STAT6, WRN, YAF2, PQBP1, AMBRA1, LACTB2, RAB9A, NAA80, SUMO2, CEP104, AMER1, ZMAT2, ZNF106, NFX1, DESI2, PRKN, IGFBP7, SMC5, CCDC28A, IKBKG, ARHGAP21, PTMS, SETD2, CLASP1, RALGAPB, NAIF1, CPD, WDR33, NSD1, FBXL18, PRRC2C, MTR, DNMT3A, PEX16, GGACT, ABL2, MICOS10, FAR1, SSU72, MON1B, BPNT2, ARHGDIB, PLEKHJ1, USP37, GRAP, LRIG2, INO80D, DNAAF2, ITCH, TASOR, ATPSCKMT, MTOR, SIPA1L3, FOXJ3, GFER, CLCN3, KAT6A, GIT2, BICRA, CLPP, PIKFYVE, LYST, THYN1, MYSM1, PRP4K, FOXN2, ATP5F1E, TTC3, ZNF598, MIB1, DSTN, ATG2B, EBAG9, PHF3, DENND1B, CPEB4, TRAF6, RYBP, SAMD8, KPNA3, MARCHF7, C9orf78, ERC1, CHM, PHIP, PPIG, ZNF654, AGO3, BAZ2B, LMBRD2, IAH1, MSRA, ARHGAP1, GOLGB1, DYNC1I2, DCUN1D1, LNPEP, PTK6, SHPRH, HMBOX1, ZNF587, UBAC1, PAF1, KMT2B, HMGN5, LARP4B, ILK, ARPC5, TMPPE, PYM1, GTF2A1, USP46, GAPVD1, TRIP12, XIAP, RMND5B, PDP2, ZHX1, ZNF142, HMGN3, RLF, BCORL1, CGGBP1, ZNF335, SEC31A, AHNAK, TLR1, HIPK2, KLHL28, IFT43, NUP50, ARL16, NUDT22, ZNF347, TAF12, SPAST, CIC, YTHDF3, ADCY9, TRAPPC10, ZNF527, ITPRID2, JKAMP, PATL1, COMTD1, CWC27, POP5, METTL5, WASHC3, NUDCD2, SLC25A39, POLR1A, CDK13, CSNK1G1, RILP, GON4L, PDS5A, RLIM, ASAP1, HDHD2, KDM3B, IBTK, HIPK1, KIF5B, SOCS4, RICTOR, EDRF1, ZBTB6, TIMM13, ZFY, ZNF37A, CAMSAP2, TMEM131, TRIM23, LATS1, SLC5A3, ARHGAP5, TNPO1, KAT5, SENP5, LUZP1, CHERP, NPIPB3, RNF216, CREM, SMIM15, CEP350, DBI, UBR2, EVI5, API5, CASP8, RNMT, LENG9, TOX4, BLTP1, SESTD1, KLHL11, ITSN2, SPTY2D1, ZNF573, ERBIN, HIPK3, USP10, DCTN2, ZSCAN22, UHMK1, CEP290, PAIP1, ABRACL, UGGT1, ZNF521, HDLBP, C11orf71, ZNF440, GLOD4, ZNF197, PSMB8, TRRAP, POLR2L, CRYZL1, ZDHHC17, OARD1, DIS3, DPP8, HPF1, FUOM, CREBBP, TBC1D22B, REL, RBM41, CHD6, GCN1, C1orf53, ZNF280C, MAU2, QTGAL, NR3C1, CCDC167, ZNF850, SACS, TCEAL8, PPARGC1B, SCAF1, DNHD1, KIAA0232, PAPOLA, PPP1R15B, ITPR1, ZFAND6, RABIF, DDX23, PAFAH1B1, SMARCA5, MRPL57, FAM120C, GEMIN2, DHX8, EFR3A, FNTB, RGP1, PMPCB, SLC35A1, ALKBH4, USP31, GNPTAB, DHRS4, CAND1, STXBP4, FASN, HYCC2, PNPLA4, KMT2C, MAP3K2, HSD17B8, REST, ARMCX4, METTL26, CDK12, MLH3, UFL1, DIAPH2, MTCH2, AURKAIP1, SMAD5, MRPL10, PIGP, NFU1, LRIG1, SAP130, MYL12A, NCOA1, NF1, MED18, GXYLT1, MTX3, IFT46, ECPAS, TAF4, CHD1, PHRF1, EP400, POLR2K, XRN1, ADNP2, NOMO3, MED6, PTPRC, FRYL, OAZ3, CMC1, PUS7L, COPS4, GPAM, USP7, DVL3, RFXAP, REEP6, ITPR3, CISD1, DCTN6, NEK7, NIPA1, GRK3, LMAN1, RAPGEF2, EMC2, WHAMM, IREB2, KMT2D, DNAJB14, ZSWIM7, ANO6, POMK, DDX19B, ZNF678, REV3L, NFAT5, GOLGA1, BORCS6, SLC71A1, ERCC5, TLR6, NUDC, TUBA1C, CHD7, ERCC4, SCAF11, TMED8, ZNF141, ZNF382, PPP4R3B, CNOT6, TRIM24, ARL5B, DNAJC16, CLCN5, RSU1, STXBP5, ANKRD36, ANKRD52, RBAK, EMSY, CGRRF1, ARFGEF2, ATL3, ACACA, RNF220, MAST2, EIF4G2, TRAPPC8, NBAS, ZNF438, GPN1, PANK3, ZNF525, POGZ, CFAP97, SMG1, CCDC88C, STRADA, SCAF4, USP48, ARF5, KDM6A, CEP135, MRPL41, KDM6B, BTBD19, IDH3B, RELCH, SCYL2, RALGAPA2, CHMP6, ZNF264, MED13, TMTC3, ZNF765, BRAF, ZBTB1, TOR1AIP2, EXOC8, XPO4, ZNF221, BLTP3A, CNOT6L, SLK, CASP8AP2, XRN2, CCSER2, ODR4, FNIP1, MED4, CCDC127, CLEC16A, PTAR1, HECTD1, NR2C2, SEC16A, LUC7L3, GIGYF2, COQ10A, ZNF623, NSD3, MMADHC, CLPX, HECTD4, CTR9, SON, ZNF800, TMEM128, NFYC, TASOR2, TAF1, PPCDC, FBRSL1, DOCK1, GTF3C4, ZNF805, ATF7IP, CLOCK, CLIP1, SCP2, TNKS2, PAPOLG, AKAP8, KNOP1, UBE3C, PRKD3, MCPH1, RBM12B, SOS1, BLTP3B, CTTNBP2NL, NIN, ARPP19, LCMT1, LONP2, PRKCI, IFTAP, SLC25A36, ZCRB1, USP9Y, ZNF681, QSER1, BDH2, DNAJC4, MPI, SNX13, IQGAP1, DCBLD2, NBPF12, PHC3, MDN1, ATXN10, MRM2, MAP4K4, PHACTR2, YTHDC2, FOXO3, TNRC6B, ANKRD36C, CRLS1, WDR19, PMM1, LTN1, N4BP2, U2SURP, TTF1, PTRHD1, MTIF3, SMARCC1, MBTD1, MRPL45, DUSP11, CPLANE1, ZNF738, PIGBOS1, ZFX, ZNF283, RBMX2, SS18L1, MORF4L1, PABPN1, BLVRA, MAP3K10, CNOT3, PURB, TPR, ATXN7L3, SETD7, TRIR, ARV1, ARPC2, DNM1L, BMS1, RAPGEF1, MRPS14, MED1, ACAP2, CEP85L, NCBP3, SUGP2, ZNF644, PPP1R26, RPP30, ABITRAM, ARHGEF12, FAM32A, TMEM11, ZNF236, EP300, G2E3, DPY30, YLPM1, PKD1, MAIP1, CILK1, LATS2, RANBP2, PRKDC, CHD8, IFT25, RNF123, KIF1C, ARK2N, ZC3H18, FBXO30, HDAC1, AKAP13, ELP1, RTF2, APOOL, UBE2L3, BCR, ARCN1, MKLN1, PLAGL1, MFAP3, SPOPL, PMVK, ZNF841, NME4, TTC21B, SMCHD1, TRMT61B, GPN3, ATXN1L, FUBP1, PHAF1, OTUD4, HUWE1, COMMD9, ZFYVE16, MRPS11, MGST2, EXOC5, MORN2, ARFGEF1, PPFIA1, S100A11, RC3H2, RCOR1, CRACR2A, SUPT6H, PTPN9, ZNF407, POLR3GL, DNAJC17, VPS50, DLG1, DNAJC3, FBXW2, ATP13A3, RPAP1, STARD9, MRTFA, LPP, OSTF1, GPATCH2L, TNRC6A, ATP10D, FER, PDS5B, SCAF8, UNC50, KYAT3, HMGCL, HOOK3, ESCO1, GLO1, OGA, LIG4, USP47, NEB, GABPA, CDK17, TM2D1, BMPR2, NANP, RFXANK, STK4, SCRIB, GPATCH8, ASXL2, SENP7, ZBTB11, ZNF594, CUL5, PAXBP1, ATP11C, FAM20B, NPHP4, NUFIP2, PPP1R12A, CLASP2, BAZ2A, TRMT1L, KPNA5, AIP, GOLGA3, TMEM101, TRANK1, UBE4A, SYNRG, STAM2, CDC42SE1, ELK4, CWC22, ZNF148, NDOR1, IL6ST, CDC34, MOCS2, NBEAL1, AGL, NUDT12, INO80, LARP4, AFF4, UBAP1L, ATF2, NKIRAS1, ASH1L, CCDC144A, SPEN, ABHD11, USE1, MPLKIP, PSME4, PAFAH1B3, PTPN11, TRAK2, HMGXB3, NUP58, MRPL54, USO1, ATG5, IDE, PIAS1, BTAF1, RRAGA, MAN1A2, ZNFX1, ARID2, C2orf42, PRR14L, CCDC82, PGAP1, TNKS, ATM, SLMAP, SOCS5, VPS13D, PLXNA3, SMNDC1, H3-3A, SRCAP, USF3, IKZF4, DCAF7, GNAS, PBRM1, TSC1, HIF1AN, ZNF780B, TP53BP2, SRRM2, UQCC5, MCM3AP, MAP3K4, PCF11, DIDO1, CNTLN, CKAP5, MON2, C1D, UBR3, SZT2, ZBTB37, NANS, DROSHA, HLA-DMB, ZNF664, RPP38, KLHL8, ARID5B, ZNF318, CIAO3, KIDINS220, DIS3L2, SNAPIN, CHID1, NAPEPLD, DDI2, ZNF41, PHF20L1, NTAN1, CRCP, IGBP1, ZNF432, COQ6, EIF4ENIF1, CACUL1, AVEN, BEX4, NSMCE4A, TCF20, CSDE1, ZNF518B, ICE1, ANKIB1, DDX6, SETX, ZNF451, SNRK, ELP6, TRIP11, NHLRC2, TULP4, RNF31, ACTR6, SRXN1, NKAP, ZNF12, AHCTF1, DNAJC19, UBR1, SKIC3, PEAK1, MORC3, INVS, MRPL22, NTMT1, PDCD7, DTD1, PCNX3, NRIP1, TSTD1, DDX39B, CYB561D1, ZNF100, PIK3C2A, MCM9, CPEB2, ZSCAN21, NT5C, TCEAL1, NDUFA12, LAPTM5, KMT2A, CDA, KIAA0586, ZMYM4, VCPIP1, PTPN4, RNPC3, ZNF202, DMAC1, LCOR, ROCK2, EHMT1, DNAJC13, CCNT1, CAMTA2, ZNF526, TACC1, NEURL4, IFT38, MRPS5, CEP170, DYNC1H1, FAM193A, ALG11, CLTA, STRN, TTLL1, RIF1, RTN4, UPF3A, SIRT6, CTDSPL2, ZNF524, C10orf143, ZNF460, PRKAB2, MACF1, GSK3B, TOP2B, VPS13C, MFSD11, PNKD, HNRNPU, BTBD7, ZFR, PDZD11, MYO9A, RAB3GAP1, LY6G5B, BPTF, RALGAPA1, ZNF611, THAP7, PAAF1, STK16, JPT1, RBSN, AFF1, BRWD1, JAK2, PJA2, TADA1, ERGIC2, DDRGK1, RANGRF, PRDM10, KAT2B, TMEM63B, RBM45, AKAP9, ZNF25, ZNF605, MRFAP1L1, LDHA, ZFC3H1, CHD9, ZNF621, PLEKHA8, UBR4, SMARCB1, ZC3H4, CELF1, LYRM9, TRIM21, RAB11FIP2, VPS33B, RFX3, DYRK1A, CRYBG3, DNTTIP1, ZSCAN12, SCFD1, AQR, RBM26, FBXL19, CCDC93, FUNDC1, ZNF511, MBNL1, PDZD8, ZNF708, ZKSCAN1, GAN, PPT1, VIRMA, ZNF638, TMEM187, AP1G1, UNC119B, ZNF581, TPD52L1, ENSA, NIPBL, CEP162, TAFA2, ENDOG, LRRC58, FOXK1, SEC24A, PRKAG1, RO60, NFE2L1, TUBGCP6, STRN3, POLK, WAPL, ATP11A, TTI1, SLC26A2, BOD1L1, ZNHIT2

Column: ADVS-10-2203053-s006.xlsx-Table_S3-Unnamed_22
Caption: RNA sequencing dataset of the discovery cohort, including 47 AMI‐mac and 20 Ctrl‐mac (Table **S4**)  Supporting Information  Click here for additional data file
Genes (585): SNAPC3, GEMIN8, SNX15, SP2, PAXX, ZNF57, MMEL1, CTH, TTC34, C6orf136, ZNF343, BCL2L13, UIMC1, DFFB, DYNLT2, ZNG1B, EEF1AKMT2, POLR1E, TRABD2A, ZNF763, CLDN15, ZNF529, GRK4, KRTCAP2, ABHD16A, POMC, SCD5, ACTR3B, GPHRB, YJU2B, PIGL, ZNF669, FBXO34, AP5M1, HELQ, STIMATE, THTPA, ZNF574, ADGRE3, YES1, ERBB2, DNAJC18, OSBPL6, ZNF184, PKIG, ZNF660, TSLIG3B, ZNF701, MAP9, ZCWPW1, RAPGEF6, REV1, MROH8, B9D1, FBXL12, MBLAC1, NUFIP1, NBPF26, C11orf24, CSKMT, ZNF563, KCTD6, ELMO3, PPP1R14C, GMDS, TRPV6, FBXO36, TMEM156, ZNF610, CCDC24, MED9, TLCD3A, ACTRT3, MC1R, ASB3, FAM151B, RNF214, SCLY, ZNF814, TIAL1, SWSAP1, ZNF235, CCDC61, TXNDC15, WASF1, SPRYD4, ZFHX2, ZXDA, AASDHPPT, PIAS4, B4GALT3, CDIN1, TRMT44, WDR17, RPGRIP1L, FAM222A, ZNF223, SRCIN1, LRRC40, THAP9, SLC25A53, KRI1, NOL12, ZNF461, SLC9B1, INTS13, AP4B1, YY2, UBE2V1, TIGD5, POMZP3, HSPA1L, ING5, DYNC2I1, MOB2, DCAF4L1, SARNP, ZNF34, UQCC4, SIRPD, PATL2, METTL25, IL7, CEP295NL, ZNF713, WASHC1, MRPL53, RGMB, TMEM79, SLC2A4, TMEM260, ZNF408, SMARCE1, DCAF16, ZNF724, WDR25, NSUN6, C10orf88, ZNG1E, NEK4, RAMAC, MTMR11, ZNF670, CCDC7, ZNF75A, KMT5C, ZNF749, ZBTB26, ZNF14, HAL, PDCD2L, ZNF487, PCDHGA10, ZNF311, LMBR1, PAQR6, PPP1R3D, ZBTB49, MORN4, DUS4L, HYAL3, ZNF268, ZNF565, RHOT2, ZNF707, TUFT1, TATDN2, ZNF135, CA5B, SYT1, SNAP47, METTL23, MUC20, ZNF628, ZNF630, CDK11B, KRIT1, ECE2, E4F1, CCDC17, OGFR, C9orf85, MIS12, SPATA33, WBP11, SFSWAP, MTPAP, CDC26, PABPC3, ZNF320, SHF, EBLN2, ZNF579, ANKRD37, ZNF771, ZNF566, ZSCAN31, TBC1D19, TMEM62, ZNF2, OXSM, TMCO6, DOHH, TMEM154, BCDIN3D, MFAP1, PROSER3, RABGEF1, NDUFAF7, BMPR1A, PARG, FKRP, MTFR1, KCTD18, TOMM20, GET4, TRAPPC12, EMC9, CHAMP1, TERF2, IL1R2, ANKHD1, FAM76B, PRMT9, MON1A, ANKRD54, H4C8, ODF2L, CLP1, SGCG, AICDA, KATNBL1, ECHDC3, TMEM229B, ZBTB8A, DDX27, PARVA, ANKHD1-EIF4EBP3, FBXO46, CPTP, UTP14C, PCDHGB5, TBCE, PABIR1, ZNF485, PPP1R3G, COG2, ST7L, HACD4, MUTYH, SLC20A2, PCDHGA11, ZDHHC14, MTA3, NBPF20, ARMC5, FAM76A, RET, TRAPPC2, CDK16, DDHD2, INPP5A, TMEM45A, DCUN1D2, TSLIG2, SLC25A14, IL11RA, PAGR1, TMEM68, ARL4D, CRYGS, MPZ, TGM1, PAK4, ATXN7L2, DTNA, CHMP4A, CYP2R1, YBEY, HARS2, IRF6, THUMPD3, H3C6, ZNF674, VPS18, RNF8, LRRC47, ZNF549, H2AC25, IRF2BP1, HYPK, DIABLO, THNSL2, KYAT1, ZNF71, ZNF782, GXYLT2, GIN1, INPP5B, INTS10, SEMA5A, GTF2H2C, CCNB3, SERPINI1, HNRNPA1L2, TLCD1, EIF3C, GGA1, ZNF74, YJEFN3, NRF1, GSTM2, TMEM177, LY6E, NEMF, BSCL2, RAB4B, TMEM81, SPESP1, CEP19, NHLRC1, CTU1, LURAP1, GABARAP, ZGPAT, RBM23, ZNF653, WHR1, LTB4R2, WDR24, DHX35, CANT1, CEP95, NAGS, NRL, ELAPOR2, NCBP2AS2, LRIF1, SRRM1, UQCC6, BCS1L, MTCP1, PTPDC1, INTS5, SDHAF1, UBE3D, ANAPC2, MRPL46, FAM161B, RPUSD2, ZNF225, ZNF256, CFAP184, LIAT1, AGER, RABL2A, ZNF404, ANKAR, SURF2, DNM1, NTHL1, TKFC, MEPCE, SPATA2, TIRAP, ZNF384, ZNF764, ZNF696, TXNDC12, ZNF169, RNF139, PTER, DNAJC21, ANKRD13D, CPSF6, SYTL2, KLF12, ZNF425, NXT2, ZNF285, MYLK4, RBM15B, RAD9A, POGLUT2, CDK11A, CCDC142, ZFPM1, EIF5AL1, SLC27A5, ZNF234, GNAI1, DDTL, KIAA1143, PURA, TIGD6, GTF3C5, CTDP1, IMMP1L, MIER2, ZNF490, ALKBH5, PPP2R5B, FBXO3, ZNF567, PLAG1, CCDC138, LIMS2, MACIR, LOC102724200, MYOM2, COG8, RWDD3, APOBEC3F, KLHL17, ZNF880, ASTN2, ZNF547, RANBP9, COMMD2, LRRC57, TCAF2, WBP1, ZNF776, NRDE2, PSD, GATD1, RANBP17, ZNF324B, CAPN10, SMAD9, ZNF571, ARMCX5, DDX47, EID2, SLC22A1, GDPGP1, ZNF76, SPICE1, CNTNAP1, TMEM120B, ZNF502, COIL, SDR39U1, PEX3, SPTBN4, ZSWIM3, TMEM17, LBX2, POLR2H, BOK, EIF2S3, CEP76, PCSK7, IFT70A, UPRT, IDNK, CTSW, ZNF583, SLC35G1, COL15A1, C1orf74, SGF29, SLC7A6OS, POMT2, PRRG1, SCRN3, SCUBE2, OFD1, EVC2, TBC1D25, TYW2, CFAP44, ALS2CL, MATCAP1, ELP3, PRPSAP2, ASF1A, ZBED8L, BMP8B, MAP10, INPP5E, TIMM29, PELP1, CEP112, GOLGA8B, CHRNE, TAF5, ZDBF2, ACER2, SYTL4, RABL2B, YDJC, CDC14B, FITM2, ANKRD16, MEAK7, SLC25A51, IFT81, AKAP3, ZC4H2, PARS2, TRIM11, PIH1D2, TMEM183A, NICOL1, SRRD, AMN1, RASGEF1A, NARS2, OBI1, RSAD1, ENDOV, ZBTB14, PJVK, ZNF595, ZNF576, ZNF506, LUC7L2, MCRS1, SGSM3, QRICH2, DXO, DUSP28, PXYLP1, ZNF16, FUT7, SMN1, CA11, TMEM182, TBC1D32, MEMO1, ATP7B, NGRN, PPAN, DNAL1, CATSPER2, PILRB, ZNF394, ZNF839, POLG2, NF2, PLA2G6, TADA2A, STX16, TTC13, LZTR1, ZNF7, KLHL26, KCTD1, C18orf32, LRFN1, LRRC14, LIAS, LOC400499, NFYB, DPH6, TREML1, ZNF19, GNAL, CCDC66, MSANTD2, CCDC154, ANAPC5, FBXO21, TMEM209, C19orf44, XPNPEP2, ZNF132, TTC32, CABLES2, GTPBP10, MSS51, ZFP28, GATD3, PSMD5, RFESD, FBXW9, ZNF500, DNAJA2, STPG1, DHPS, ANKRD13A, M6PR, JRKL, SNUPN

Column: ADVS-10-2203053-s003.xlsx-Table_S4-Unnamed_1
Caption: only the AMI‐mac transcriptomics data, including 23 POSTEMI‐Small and 24 POSTEMI‐Large exposed macrophages (Table **S5**)  Supporting Information  Click here for additional data file
Genes (69): NMT2, PLPP5, SERPINE2, SLC16A7, DIPK2A, TMEM158, MGST1, CDK2AP2, HGF, C12orf57, MRC2, ENTPD1, TLR3, CHST7, MLST8, TSKU, PANX2, FRMD4A, MARCHF1, OSBPL3, SLC44A1, RGMB, GATM, CDC42EP1, CWF19L1, TMEM38B, REEP3, GPX4, PCSK5, RASA3, ERGIC1, CCNI, SELENOO, PTGES, ABHD4, GSR, RPAP3, DCAF12, RAB5IF, AK8, PGD, FZD1, MBOAT7, SKP2, RGS18, CDC37, NUAK1, CYTL1, EMB, ABRAXAS1, CYP27A1, ZIK1, PPP1R11, CD180, CCDC170, TFDP1, MED8, IVNS1ABP, KEAP1, SFMBT2, TALDO1, TMCC3, TKT, FGL2, ADCY1, ITGA4, MIOS, CES1, CHIC1

Column: ADVS-10-2203053-s003.xlsx-Table_S4-Unnamed_2
Caption: only the AMI‐mac transcriptomics data, including 23 POSTEMI‐Small and 24 POSTEMI‐Large exposed macrophages (Table **S5**)  Supporting Information  Click here for additional data file
Genes (50): TRIB3, TXN, FAM50B, NAGA, MAPK8, ALDH1L2, MDM2, AKR1C1, DYM, RAD51AP1, CEP20, C21orf58, RNF24, ARHGAP4, ARMCX6, CORO1A, RASSF1, MADD, IER5, SHISA4, COL23A1, NPAS2, OSGIN2, LAMP3, CCR7, GK, SLC2A9, RPA1, TNFSF9, MSR1, PLEKHM3, PKIG, FAM107B, UNC13A, EHHADH, DEF6, STMN1, TRIM16, CRIM1, SLC30A7, DSN1, UGCG, C1QB, TREML4, IRF1, DNAJA1, C1QA, BSDC1, NFIL3, CALHM2

Column: ADVS-10-2203053-s003.xlsx-Table_S4-Unnamed_3
Caption: only the AMI‐mac transcriptomics data, including 23 POSTEMI‐Small and 24 POSTEMI‐Large exposed macrophages (Table **S5**)  Supporting Information  Click here for additional data file
Genes (47): LRRC61, AGER, NPC1, ZNF285, DENND2D, PRDM15, SLC2A11, ACVR1, DCAF7, C1R, TRAPPC12, TRIM2, B3GNT2, TTC38, CDV3, CTNNA1, LDLRAD3, CASP3, ARB2A, FBXO34, FKBP1B, NFAM1, CCDC191, PTPN9, DUSP3, POR, RAB7A, BCL2L1, HUS1, CAST, NAA80, FUT7, TRIM25, KLHL42, POLG2, MTMR4, CLEC12A, CALM1, VASH1, TMBIM1, B3GNT5, CNBP, UTP18, PROKR1, ZNF442, BIRC7, CEMIP2

Column: ADVS-10-2203053-s003.xlsx-Table_S4-Unnamed_4
Caption: only the AMI‐mac transcriptomics data, including 23 POSTEMI‐Small and 24 POSTEMI‐Large exposed macrophages (Table **S5**)  Supporting Information  Click here for additional data file
Genes (706): GMPR, SFI1, ZNF736, TTC8, PML, CCNB3, FTO, NLN, SELL, SLC17A7, C5orf22, ODC1, INTS15, XRCC1, IFIT1, MOB3C, IGSF6, LIN7B, SNX8, HLA-DRB5, ADGRE1, YES1, GPR27, DSE, NLRC4, MYCBP, PCNP, CCR5, CXCL11, PAGR1, SLC31A2, PGAP2, ALDH4A1, SWT1, NMT1, IFIT3, SERPINB2, PGP, ZNF614, TKFC, IKZF5, ZNF235, TRIB1, LFNG, GMPS, TRDMT1, AZI2, TPM2, FCHO1, SPART, IMMP2L, DHRS13, CLN8, ACAD8, P2RY13, PGM2L1, CAPS, SYTL4, ZCCHC4, HERC5, SEC24B, ATP6V1B2, PLEKHG4, RIOK2, ZNF207, CTNS, SOCS3, UST, OXA1L, SH3PXD2B, METTL17, ECH1, PPIC, SLC25A26, PIAS2, RABL6, MAN2C1, NAMPT, USP11, RTL8B, OTUD5, RNF167, HLA-DPB1, SPRED1, RBMS1, TRMT11, CMPK2, MX2, HLA-DPA1, SLC25A24, MET, TMEM42, SLC47A1, CTNNBL1, NRSN2, MXD1, MTFR1, ARHGEF5, ETFDH, ERCC8, TP53I3, TSLIG2, SAR1A, ZNF600, CXCR4, SULF2, ZEB2, ELOA, PTX3, OASL, LAP3, CCL20, HLA-DRB1, CXCL2, GSTM4, DPP3, CLCC1, CRK, ZNF558, PAQR8, STAM, ANKRD36B, SHOC2, RBFOX2, PIK3AP1, TRMT5, HESX1, CRIP1, OAS3, ANKMY1, CCL8, GPX3, PANX1, TREM2, GALNT6, SPRTN, ACAA1, ZNF317, F13A1, ZKSCAN5, CD59, RSAD2, NECAB3, STARD5, SP110, ZFPM1, ARMC8, EIF2AK2, USP18, LRIF1, IFI44, C5AR1, UGP2, FBH1, COX19, C1orf21, LYZ, TMEM102, BAALC, IMPACT, FARP2, SUZ12, SLC35H1, CKB, CXCL1, AGPAT1, RYR1, LRRC8C, RABGGTA, SLC2A3, SMNDC1, B4GALT2, SNW1, GLYCTK, TMEM260, TFAP4, SLC9A7, TNFRSF18, ANKRD37, FBXW11, VDR, CENPV, ANP32A, OAS2, ALKBH5, RBM12, B4GALT4, C6orf163, PRPF39, ENPP2, LSR, HLA-DOA, MYO6, IMPDH1, SMG8, F11R, GJB2, GID4, SLAMF1, ZCCHC10, FANCM, SRPX2, LIPT2, SLC41A1, CCDC51, STX3, ZMYM3, ERP44, SMARCD2, BSCL2, PPWD1, PARP12, ATP2B1, TMEM161A, N4BP1, RAB33A, MBLAC1, CARD9, SFXN1, EXOC8, ENO2, HERC6, TWF1, YPEL4, LRRC37A3, ABCB5, IFIT5, AKT1, PSMD3, SPRING1, COQ10B, PDE6D, TNC, STAP1, GAS6, MPP7, IMMT, ACADVL, ZNF17, PIGA, RPS6KL1, ABTB2, PRKG1, RBM48, TLNRD1, ING5, PRMT2IP, CD74, SLC75A1, TNFSF10, SLC19A2, MROH8, HLA-DMA, RNFT2, TM4SF1, GPR85, TRIM22, USP5, ZFYVE19, IL1RAP, GLE1, WDR13, WAC, SNX9, DCUN1D2, CGAS, IFIT2, SIRAL2, PXYLP1, ABCC3, MX1, ACTN4, CDK10, METTL25B, TYW1B, PIK3R3, RNF19B, AK4, IL10RB, SAMTOR, LINS1, FBXW8, OCIAD2, FRMD8, BIRC2, BRICD5, SNAPC1, SRGN, RIGI, ITGAE, ACAA2, TNFRSF4, CHORDC1, AP3M1, ARID3A, PAIP1, MC1R, ETS2, CDK5R1, UBE2L6, SH3BP1, POMC, HLX, SIGLEC15, ADAM15, EHD4, DIXDC1, SLC25A30, MSH6, NLRX1, CUL7, NUP50, CLEC4A, KAT8, RNF8, PEG3, MPZ, NAPA, HMGN1, DHX8, LPCAT3, DCUN1D3, INHBA, MS4A6E, OPLAH, DGKE, ULK4, RNF34, CHCHD7, GBP5, ARHGAP24, IRF7, HSPH1, COQ8A, TBC1D20, PDK4, EAF1, MME, CKLF, SLC27A5, ANTXR2, DTX3L, RELL2, GOSR2, NXT2, XPC, PCED1A, ARMC1, CPAMD8, DMD, RARRES1, SELENOW, FCGBP, SLC11A2, ATG12, ZSCAN32, TOB2, TTC13, C5orf24, AFDN, PSMD2, PKD2L1, ABHD14B, ATF2, WRAP73, ZNF200, PRSS21, VPS36, AIDA, ENTREP3, TOLLIP, HLA-DRA, CLIP2, AOAH, GSG1, DNAJC14, RBM14, TYSND1, HPS5, ST14, STAT1, CDK9, VMAC, SAMD9L, BMPR1A, ADCK2, PCDHGA10, PPIL4, MCRS1, ELAPOR2, TUBGCP4, TMEM177, DTNA, HLA-DQA1, HLA-DQB2, PID1, TRPV4, ADAR, EEF2K, FAM216A, APOBEC3A, RNF187, CPSF1, PPP4R3A, RNF185, COPS2, PLSCR1, CCL7, ZNF787, BCKDK, SLC7A6OS, PPIP5K1, SERPINB8, ANKRD39, TP53INP2, SDHC, SLC46A2, CWC22, HDAC3, DHRS3, ICAM2, RAB8A, COQ5, PDE4D, IFI35, TMEM50A, CAPN11, LGALSL, EEFSEC, PRELID2, RAMP1, SIGMAR1, MICB, AARS2, POLR2M, LIMS2, NUP35, PITPNA, ZHX2, TANC1, SRRD, EIF4E2, LOXL3, HLA-DQB1, CSK, PDZD7, PICK1, ATP6V1C1, OAS1, SEPTIN4, SPATA20, MAP4K2, ZC3H13, MEFV, WHRN, BATF2, OLR1, PLA2G6, PTPN2, RABGEF1, ZNF8, LARP4, PATJ, ARHGAP10, PLCD1, MARVELD1, SMCO4, PGM1, SLC25A37, PABPC3, ZBTB48, SH3TC1, SIRPD, TDRD7, ZNF672, TSPAN10, ISG20, METTL6, MALSU1, LY75, CMTR1, LIAS, KRT79, CDC14A, KLHL12, RFNG, XKR8, DCXR, DCAF15, SP140, PLD1, DNAL1, MMP17, MN1, EIF1AD, SENP2, PCDHGA11, CUL4A, FBXL14, HIBCH, ZNF77, ANKRD27, PDCD4, LCP2, FLOT2, GCNA, MIDEAS, EREG, LITAF, NIPAL4, ABI3, SP4, FSD1L, CD33, CCDC24, DCPH1, BLCAP, TAF5, C6orf136, PARP9, STK26, SPATA7, ARL5B, DUS4L, MYNN, CISH, CD300E, MECR, HAPSTR1, MOB1A, FAM8A1, PSEN1, TARBP1, CSKMT, IMPA2, VNN2, MFAP5, INIP, IL1A, WSB1, ZRANB3, CMTM3, AGFG1, LIMD2, ZPR1, NUP160, MPZL1, NUDT22, HK2, TBX19, HERPUD2, ADM, ACOD1, FABP4, SYT11, IDO1, SH3YL1, TCHH, HDAC7, FADS1, CTDNEP1, CFAP119, INTS5, RPAIN, EPHB6, TOM1L1, TP53I11, CR1, SAV1, JMJD6, MCL1, UPF3A, HAUS8, OSTM1, VAC14, MPND, PLIN2, OLIG1, HELZ2, CREB5, ADAT3, ISG15, NUDT4, SELENOT, RUSF1, DCP1A, SPRYD4, PLBD1, UBE2H, C1orf198, CTSS, TRIP4, TMTC4, CCDC85B, TOX4, MAP3K20, CXCL3, KCNJ2, KDM7A, THBS1, JHY, SLC25A20, HSPA8, ADAP1, COLQ, APOL6, IFITM2, WDR43, STK3, GAS2L1, SLC8A1, ITGB5, PLXNA2, CXCL10, LRFN1, CCDC7, ELP3, RPH3AL, ZNF268, SF3A2, ERMAP, MRPL11, ELK1, CDC42EP3, HCAR3, CA11, AP1M1, RAB35, COTL1, C1orf50, RWDD3, FLCN, DZIP3, TMED10, DDX60, TRIM5, RING1, ANKRD6, HCAR2, VARS2, STX12, SFXN5, CSRNP1, KICS2, RHOBTB3, C17orf75, TMEM184C, EML3, UBXN11, COX15, TRIM41, ATF1, CEP89, DTX1, KBTBD11, SAMD9, C9orf72, BIN3, SNRK, C16orf86, GNL1, TMEM64, DIP2B, ADISSP, UBE2S, STEAP3, GTPBP1, ZNF425, IFI44L, CPNE9, MBOAT2, RIMOC1, MMP1, FOSL2, TRIM69, MFAP1, PPM1K, GALNT7, FAM162A, STAT3, MYG1, ABCG2, GOLGA8A, NDUFV1, TLCD3A, BEX3, TTC34, TRAPPC14, PDE2A, ERBB2, ARID5A, PMEPA1, PPIL2, ALDH2, MPZL3, TRIM28, TMEM87A, TCAF2, SHFL, C21orf91, TOR1B, SENP1, MAGED1, LTB4R2, SHTN1, VTA1

Column: ADVS-10-2203053-s003.xlsx-Table_S4-Unnamed_5
Caption: only the AMI‐mac transcriptomics data, including 23 POSTEMI‐Small and 24 POSTEMI‐Large exposed macrophages (Table **S5**)  Supporting Information  Click here for additional data file
Genes (358): ADCY3, PPP4R1, EMP1, ENTPD7, PLEK, M6PR, GGNBP2, RFX1, PILRB, YPEL3, BCL7B, INPP5B, TP53BP2, GOLM2, NFRKB, ZNF431, YWHAZ, ZNF652, CCDC106, RPP25, PEX11B, ELOC, STRIP2, C2orf68, LDHA, PNP, BUB3, PEX13, CBFA2T3, ENDOD1, NAA30, KLC4, SYNGR2, LMBR1, DMAP1, DDX60L, DHRS1, DHRS12, SH2B3, SMAD6, ANKLE2, ATP6V1H, RPS6KC1, RGS16, EZH1, HSPA4, VWF, PECR, DNAJA4, IGFN1, HNRNPLL, CEACAM21, MICU2, RND3, SOWAHD, GDI2, UBE2D4, MYC, ARL8A, PGAP6, MYO18A, GDE1, FLOT1, BTD, DCAF6, GFI1, CERK, CISD2, ABTB1, VSIG10L, SLC60A2, CSRP2, ZNF345, TIPE3, FBXL20, FNBP1, LMTK2, SLC25A46, HSPD1, THAP10, LRRC27, ARL2, ENOPH1, ZER1, MAPRE1, RUBCNL, ARFGEF3, GPSM3, COL6A3, ZNF865, SPHK1, MDGA1, SLC16A1, RUBCN, UPP1, CAP1, SLC39A13, OXR1, P4HB, COPS8, ATP13A3, SYNJ2BP, UVRAG, SHKBP1, DDB1, HSD17B4, HNRNPK, GRIN2D, CNEP1R1, MICAL3, REEP1, CAPZA1, HSP90AB1, UBR7, SSH3, MIMS2, NAGLU, PPP2R2A, IDH3A, TACC2, HBS1L, SRP54, TRMT44, SERBP1, SETDB1, FBXO38, TMEM43, ZMYND12, TPM3, TPM4, SERPINI1, APLP2, TIAM1, KANK1, ARHGEF37, HSBP1L1, MZT1, LY9, CLMN, KLF11, ORAI2, ECE1, GLIPR1, WDR1, RASGEF1A, FADS2, BRD3OS, NIPA2, INVS, CCDC92, ARMC7, WDR24, RMND1, RTCA, AKNA, YY2, PCMTD1, SRSF3, TNFRSF12A, POLR1E, RAB34, CDC73, KDELR1, ISCU, GPR157, STAP2, LYSMD4, GLTP, SAMD1, RNF11, FOSL1, PPP1R3E, MARK4, HNRNPA3, ACADS, KLHDC8B, RP2, ZEB1, NIP7, FAM13B, H1-10, SDSL, MAPK3, BICDL1, UBE2W, ZBED8L, ITGBL1, GFM1, KBTBD8, TMEM217, CCND1, RIOX1, SLC38A12, KLHL20, KCTD9, TENT4A, HFE, SUCNR1, SLC25A45, NXF3, KIF21A, ADARB1, LIMS1, MPST, ZDHHC4, TIGAR, CAMK2G, TMT1B, SLC25A51, DIRAS2, KIF2A, PRSS22, MRPS27, DHX15, GSTP1, FIBP, ADGRE5, WDR20, CDCA4, FAM110A, SEPTIN6, ZNF746, NEDD9, SYNCRIP, BLZF1, GNAI3, DUSP6, ZNF490, NATD1, LETM1, SSTR2, TUBB6, CENPN, RPF2, CPEB2, VLDLR, SLCO4A1, LRRC8D, GSTM1, LIF, HNRNPA2B1, POP1, RINT1, LYPLA1, ZDHHC7, USP15, BCL2A1, SPATA12, JMY, SH3GLB2, ACTG1, NUCLEOLIN, HERC4, ATRIP, SH3RF2, BPGM, RNF6, G6PC3, VPS26A, HTATIP2, TFDP2, TOP1MT, AGPAT2, NOL3, CCPG1, GSDMD, NUCB1, CACNB3, ST3GAL6, RNF215, SMAD7, GCHFR, BCAS3, TERF2IP, ATP6V1D, PRR16, TTLL1, IL17RC, AMD1, NRBP1, RASGEF1B, MFN1, HDGFL3, ANG, STAT5A, ZRSR2, MFNG, GUCY1A2, LBH, MIER3, BTBD2, DUSP11, FDX1, DDHD1, MTA1, CALU, WNT2B, ZFP82, SSR3, AP3S2, PRELID3B, NARF, TMEM140, CYP4X1, RTN3, RAB1A, NDRG4, RNF144A, ZNF70, HEMK1, COQ3, GGACT, ZNF706, ABHD8, TFPI, AKIRIN2, ETF1, IGSF3, DCAF10, BCAT1, TOR4A, POMT2, TNFSF15, SLC16A5, STX2, EIF4E, HRH1, SEC22C, NUPR1, DEDD2, FAM168A, RAB11B, ZNF543, IDI1, MTHFD1, SEL1L2, RALB, WDR91, TBC1D17, AHI1, CAPN1, CNPY3, TBXAS1, SHQ1, BTN3A1, C1orf159, IL6R, ZNF627, CAB39L, KIAA0040, SYNJ2, ZNF622, IL11RA, PCSK7, HVCN1, TPMT, NCBP1, ZC3H14

Column: ADVS-10-2203053-s003.xlsx-Table_S4-Unnamed_6
Caption: only the AMI‐mac transcriptomics data, including 23 POSTEMI‐Small and 24 POSTEMI‐Large exposed macrophages (Table **S5**)  Supporting Information  Click here for additional data file
Genes (122): ATP9A, SPCS3, ANO5, TRPV2, GJA5, FRMD3, ACAT2, GOLGA7B, RBM11, KANK4, RASGRF1, OVOL1, ISYNA1, ISM1, NMRK2, SNAPC3, SYNGR1, ALPK3, CDH1, AOC1, TMEM151A, PRR5, GPER1, LANCL3, DSP, CHI3L1, ALPL, KLHL32, CIRSR, LAYN, B4GALT7, SPTBN2, PCARE, LILRA2, THEM4, WWTR1, GANAB, SLC9A2, MEP1A, OSBP2, EPN2, INSM1, MID2, PDLIM4, RGS20, THADA, APLN, ZNF711, LAMP1, AFAP1L1, CPEB1, FCMR, WWOX, PLD4, CLU, PRDX6, PODXL, CHIT1, HPGDS, ACOX2, RHOBTB2, PLB1, ADGRE3, RAB38, MYL9, XDH, FNBP1L, GPD1, RAB6B, NCAPH, GPAT2, ASB2, IQGAP3, TEAD3, ADRA2B, KCNJ1, OTUB2, MOAP1, NFIC, FANCE, CD79A, TRAF4, GAL, C19orf38, DRAXIN, FLT1, LIPG, CCNA1, FANCA, DNASE2B, SLC4A8, HPGD, ANKS6, TEX2, ITGA3, GALNT12, PTGDS, TMEM114, PLD2, LINGO1, ARAF, RSPO4, TOGARAM2, FBXL4, TNFSF4, MTMR1, NIPAL1, TDRD9, FAM81A, GALNT14, SLC6A7, TYRO3, FAM43A, ZNF44, PMFBP1, SHB, ALDH5A1, CAMK2B, DDO, SPON2, MRGPRF, CHMP4A

Column: ADVS-10-2203053-s003.xlsx-Table_S4-Unnamed_7
Caption: only the AMI‐mac transcriptomics data, including 23 POSTEMI‐Small and 24 POSTEMI‐Large exposed macrophages (Table **S5**)  Supporting Information  Click here for additional data file
Genes (547): PUDP, ZBTB18, CAMK1D, NINL, OGDH, CSNK1E, FBXO9, EMC1, S100A16, FCRLA, PCDH1, RASL11B, DUSP5, MYLK, AMY2B, TAPBPL, SAT1, STK11, HK3, PNPLA8, GATAD2A, HACL1, PYGO2, ZBTB8A, BTN2A2, TWSG1, LDLRAP1, VASP, AGAP9, HSPA6, BTBD1, ST6GALNAC4, LTBR, TPP1, TM9SF3, ZCCHC8, ZCCHC3, ZGLP1, HLA-C, DCDC2, CD300C, FEM1B, RHOC, PTGS1, TTC39B, TMEM236, C2orf92, PXN, ITGA2, NUDT3, ZBTB42, EPS8, BMP1, TBC1D10B, NDE1, RUSC2, BCL6, CDC50A, CYP27B1, PLPP1, ARMCX5, NUMBL, VPS37B, LAMP2, ATP1B4, JARID2, SRGAP1, PSTPIP1, NES, ATP2B4, ITGB2, ALDH1A2, ALCAM, IFFO2, B9D1, SHANK3, PPM1M, UNC119, CCDC88A, EPB41L1, GIPC3, CAMP, MGAM, ATP1A1, CBLL1, NUMB, PHC2, EPHX1, PDSS2, TUBGCP5, MMP9, SYT12, ITGA5, CAVIN1, WFS1, MAGED2, DIABLO, EHD3, MAPK13, CNOT10, NT5E, ATOSB, GRN, CCNYL1, HMG20B, DENND2C, PLD3, PTBP2, NEFH, TBL2, FAM20C, SLAMF6, HSD3B7, NR6A1, DUSP14, CCDC159, AQP3, RHBDF1, OTUD7B, TMED5, HDAC9, CLSTN3, NPAS1, SFRP4, ITPKB, SPOCD1, PIGR, HMGCR, ERI1, FAAH, DNPEP, ST6GALNAC6, DCHS1, FAM222A, PHKG2, PHF21A, EPB41, MYOZ1, MLXIPL, PPP2R3A, NOMO1, PHTF2, KANK3, FTL, SYP, ZNF324, STARD4, COL5A3, PIGT, VANGL2, ASPHD1, PSMB10, PRKCA, AIG1, FGD4, CLCF1, PACSIN2, PHOSPHO1, AK1, ANXA11, TIE1, WBP1, CYTH4, DBN1, MMP12, CCDC120, EVL, ZYX, KCNJ10, SH3RF1, MMS19, CD276, LRPAP1, NR4A3, SH3RF3, FGFR1, PPM1E, TMEM229B, SPRYD3, TACSTD2, STPG1, ETNK2, SH3BP5, HSPB7, RAB11FIP4, TGM1, GRINA, JDP2, SMAP2, KRTCAP2, CA2, SETD3, ACO2, ALDH6A1, PTEN, TLN2, PRUNE1, VAT1, ABLIM1, ATL1, CCND3, DUSP7, TMEM154, STIP1, CASS4, NDC1, ATP8B2, RNF168, EGR2, ST3GAL5, ACSL4, SPATS2, CBLB, TIAM2, LRRC8B, TSPAN32, TOB1, ITGB1BP1, USF2, GPC1, CHSY1, DUSP19, CERS4, CTSA, ITGAM, NRP1, CCL24, ARHGEF1, SYT17, FAM20A, TBXA2R, CDPF1, STARD8, IRF8, CPSF3, DRC9, TRIM54, FYN, ADSS2, NOL8, HOPX, ZNF311, PDGFA, XPR1, SPN, SLC4A1AP, SLC12A6, KIFC3, ASCL2, PFKL, TIMP3, MEF2D, CLEC5A, SLC38A5, SUN2, CXXC1, SLC16A10, DHRS11, ROR1, IRF2BP2, ITPRIP, GREM1, BMERB1, CREG1, ZNF366, P4HA2, ABCB9, CTNNAL1, TCN2, CD1C, MLKL, DLST, MRAS, ABLIM3, RBP7, CHST15, GFOD1, PTPN7, DGKZ, PPP1R13B, TRIM9, ENOSF1, RAD18, L3MBTL2, TMEM268, COL8A2, LPL, RNF19A, SGK1, SEPTIN1, FLRT2, RAC2, PAPSS1, ZNF500, EMILIN1, NIBAN2, GPAT3, EGFL7, MINDY1, IL36RN, HS6ST1, OSBPL8, SMU1, PAQR5, TNFSF14, COL22A1, SLC35D4, DOT1L, RNF128, MAP7, RTN4RL2, STK10, CARMIL3, TM4SF19, SPARC, COQ4, SLC12A8, ITM2C, SMARCE1, DDX43, LRRC8A, DIAPH1, MRPL49, ZNF579, HEXA, ACTN1, LASP1, TRIM35, USP2, SGMS2, HDX, ZNF346, KCTD15, EIF4G1, FURIN, GLB1, HMCES, GDPD5, TRIM3, COL11A2, RAB7B, SLC30A1, RHOF, NCAM1, NXPE3, ZNF30, GPC4, MFN2, CYBC1, NBPF15, SNAI3, RASAL2, UBXN2A, GPALPP1, SCPEP1, CCDC102B, ZNF484, SIRPB1, CD1A, SHC4, FAM217B, PELP1, SEMA7A, STUM, TNFRSF14, TSPAN17, F3, YTHDC1, GTF3C5, ATF3, LONP1, GRB10, ARRDC2, GEM, SCG5, SARM1, NRIP3, SLC1A4, SLC30A3, KREMEN1, DPP7, HEBP2, ANKRD63, DPF2, BLOC1S5, IGFBP6, MATK, CCND2, SERPINE1, NPR1, RGS1, SPINT2, ARHGEF2, L3MBTL4, AFG3L2, AIFM3, RAB40B, TMEM120A, CYB561, LARGE1, MYO1E, SLC30A9, RPL41, CD1B, PSAP, GLS, APOL1, PHETA2, CPQ, YWHAQ, SERTAD2, SPRY2, PEPD, RNF103, CD300LB, DPH1, PCDHGC3, SH3GLB1, TRPV1, DUSP22, ZNF354A, MAP4K3, HTRA3, BCAR1, CRABP2, NQO2, MAST4, LPCAT2, TPRA1, CFAP58, DHX9, NCLN, HOMER1, TRNP1, RHNO1, DOCK3, RFLNB, TYW1, ABCB8, PTPN6, GSN, DCSTAMP, FERMT2, HIC2, IARS1, PPARG, MFSD12, CTSD, DLGAP4, CIAO1, TENT4B, PI4K2A, RCAN1, ESRRA, PDLIM7, ATAD1, LCP1, UBTD1, RAB32, TLE1, PHLDA1, IL1RN, SLC28A3, THRB, CSPG5, PRAG1, FBXL3, DOCK5, BMF, RPS6KA1, TBX21, SLC35D2, SLIT3, FRMD6, RPGRIP1, DENND1A, MIDN, DUSP2, RHBDD3, ARAP3, RGCC, SPRED2, PTTG1IP, NPIPA1, CCDC154, GPC3, PABPC4, SORBS1, MICAL2, FBXL12, TMEM51, EML2, TMEM220, CPNE2, ASAH1, PHLDA3, CDKN2A, IER2, PSMF1, RAP1GAP, F5, ZNF3, SLC16A6, NT5DC3, SPATA13, XRCC5, OCSTAMP, PPFIBP1, MYO1B, MYEOV, PTPN13, CTTN, IDUA, GCLC, MYO1G, ME3, CRTAP, ZNF565, GOLM1, MYRF, PDK1, GYPC, SEC14L2, ATP7B, PDE3B, RIC8B, FARP1, ELP2, PPFIBP2, KLHL27, ZNF639, HPCAL1, PLIN4, CSPG4, CPNE6, CARMIL1, ZNF22, MROH7, SH2B2, CCL22, NDRG2, SEMA3A, ACBD6, CSF3R, CARM1, DNAJC10, PHETA1
